Paper: PMC4893162
Source: Rummagene, which extracts columns of genes from supplementary tables. Genes are given as human symbols even where the study used another organism, and not in the table's order.

Column: v1.xml-Table_1-Gene_name
Genes (29): DNAAF3, DNAAF5, SPAG1, DNAAF1, CFAP298, ODAD1, ZMYND10, CCNO, ODAD2, DNAAF11, HYDIN, DRC2, RSPH4A, DRC1, DNAH11, RSPH9, DNAH5, NME8, DNAI1, DNAL1, CCDC39, DNAI2, DNAAF19, ODAD3, RSPH1, MCIDAS, DNAAF2, DNAAF4, CCDC40
